Paper: PMC5564782
Gene lists read by software from the paper's tables and supplementary files (Rummagene). Names were converted to human gene symbols, whatever the organism studied; row order is not kept.

Column: oncotarget-08-49470.nxml--Unnamed_0
Caption: different chemokines associated with CD8+ T cell recruitment (CCL2, CCL3, CCL4, CCL5, CXCL9 and CXCL**1**)  Expression levels of immune-related genes in IL-1R8-high and IL-1R8-low primary breast tumorsT-Cell transcriptsCD3GCD8ACD8BFYBICOSLCP2LTACD8+ T-cell ChemokinesCCL3CCL4CCL5CXCL9CXCL10IFN-induced genesGBP1IFI16IFIH1MX2OAS2PLSCR1RSAD2STAT1STAT2TAP1TRAILTRAILR2XAF1
Genes (25): CCL3, CCL4, CCL5, CD3G, CD8A, CD8B, CXCL10, CXCL9, FYB1, GBP1, ICOS, IFI16, IFIH1, LCP2, LTA, MX2, OAS2, PLSCR1, RSAD2, STAT1, STAT2, TAP1, TNFRSF10B, TNFSF10, XAF1

Column: oncotarget-08-49470-s002.xlsx-Plan1-Gene_name
Caption: peptide-presenting machinery (HLA-DMA, HLA-DMB, HLA-DOA and HLA-DOB) were also observed in IL-1R8 high tumors (**Supplementary Table 2**)
Genes (68): CCL13, CCL2, CCL22, CCL3, CCL4, CCL5, CCR1, CCR2, CCR5, CD2, CD209, CD247, CD274, CD28, CD3E, CD3G, CD4, CD80, CD86, CD8A, CD8B, CSF2, CTLA4, CXCL1, CXCL10, CXCL11, CXCL13, CXCL8, CXCL9, EIF2AK2, FOXP3, FYB1, GBP1, GZMA, GZMB, HLA-DMA, HLA-DMB, HLA-DOA, HLA-DOB, ICOS, IDO1, IFI16, IFIH1, IFNG, IL10, IL12RB2, IL15, IL1B, IL2RB, IL6, LCP2, LTA, MX2, NCR1, OAS2, PLSCR1, PRF1, RSAD2, STAT1, STAT2, STAT4, TAP1, TGFB1, TNF, TNFRSF10B, TNFSF10, XAF1, XCL1
